Paper: PMC8111961
Source: Rummagene, which extracts columns of genes from supplementary tables. Genes are given as human symbols even where the study used another organism, and not in the table's order.

Column: v1.xml-Table_1-Gene_Name_human
Genes (10): CACNA1F, CACNA1E, CACNA1H, CACNA1G, CACNA1I, CACNA1A, CACNA1D, CACNA1S, CACNA1B, CACNA1C
